Gene lists read by software from the paper's tables and supplementary files (Rummagene). Names were converted to human gene symbols, whatever the organism studied; row order is not kept.

Genes (11): CCL2, CXCL10, IL10, IL13, IL17A, IL2, IL5, IL6, IL7, IL9, VEGFA
Column: ACEL-24-e14340-s001.pdf-1-IFNγ

Paper: PMC11709089
